Paper: PMC11192999
Gene lists read by software from the paper's tables and supplementary files (Rummagene). Names were converted to human gene symbols, whatever the organism studied; row order is not kept.

Column: CAM4-13-e7404-s001.docx-0-Shared_up-regulated_p-value_0_05_log2FC_1_genes_in_all_GEOs
Genes (20): AKR7A3 APOF AURKA BBOX1 BHMT CDC20 FBP1 FOSB GNMT HGFAC HPD HSD11B1 IGFALS MCM4 PEMT RDH16 SAA4 SLC22A1 SLC27A5 SLCO1B3

Column: CAM4-13-e7404-s001.docx-0-Shared_up-regulated_p-value_0_05_log2FC_1_genes_in_all_GEOs_1
Genes (20): AFM C6 CETP EGR1 FCN3 GLYAT GPC3 GSTZ1 KLKB1 MARCO PCK1 PON1 PZP RETREG1 RFC4 SDS SHBG SQLE TAT VIPR1

Column: CAM4-13-e7404-s001.docx-0-Shared_up-regulated_p-value_0_05_log2FC_1_genes_in_all_GEOs_2
Genes (19): ACSM3 C9 CPS1 CYP2E1 DNAJC12 ECM1 ENO3 FETUB FOS FTCD GBA3 ID1 LCAT LECT2 MUC13 NQO1 PTTG1 SLC10A1 STEAP3

Column: CAM4-13-e7404-s001.docx-0-Shared_up-regulated_p-value_0_05_log2FC_1_genes_in_all_GEOs_3
Genes (19): ACSL4 ADH6 ALDH8A1 CCNB2 CRHBP CTH CYP2C9 CYP4F2 DNASE1L3 FXYD1 GHR HAMP MT1X NUSAP1 OGDHL PROZ RDH5 SOCS2 SPP2

Column: CAM4-13-e7404-s001.docx-0-Shared_up-regulated_p-value_0_05_log2FC_1_genes_in_all_GEOs_4
Genes (18): C7 CLEC1B CXCL12 CYP2C8 CYP3A4 DCN F9 FCN2 HAO2 KMO MBL2 NAT2 NNMT PRC1 RND3 SPINK1 SRD5A2 TDO2
